Source: Rummagene, which extracts columns of genes from supplementary tables. Genes are given as human symbols even where the study used another organism, and not in the table's order.

Genes (5): STS, MID1, TP63, CS, IRF6
Column: jcav11p5293.nxml--Sarcoma_subtype
Caption: the ctNAs identified thus far and their roles in sarcoma are summarized in Table **3**  Summary of circulating tumor nucleic acids in bone and soft tissue sarcomasOSESCSLPSSSRMSLMSGIST

Paper: PMC7391194
